Paper: PMC9877353
Source: Rummagene, which extracts columns of genes from supplementary tables. Genes are given as human symbols even where the study used another organism, and not in the table's order.

Column: Table2.XLS-cox_results-Supplementary_Table_2_results_of_univariate_cox_analysis
Caption: Click here for additional data file
Genes (70): ALOX15B, PTTG1, HIVEP1, PKM, AURKA, IGFBP1, CDKN2B, TACC3, PLA2R1, NOX4, G6PD, IGFBP3, MMP9, SGK1, HK3, AR, BLVRA, CKB, ACLY, HJURP, FOS, CBX8, NTN4, RBP2, MAP2K3, KSR2, DLX2, LIMK1, SIK1, ITGB4, ID1, CENPA, WNT2, CDKN2A, RPS6KA6, MAPK12, CHEK1, NR2E1, MCL1, MYC, TLR3, SERPINE1, PDZD2, ZFP36, NDRG1, MAST1, ERRFI1, TERT, E2F1, PIM1, MAP2K1, POU5F1, EZH2, FOXM1, SFN, EHF, AXL, TRPM8, SIX1, SOX2, NOTCH3, BHLHE40, BLK, ETS2, ADCK5, WT1, TNFSF15, CDK1, SRC, MAD2L1
